Paper: PMC11252471
Gene lists read by software from the paper's tables and supplementary files (Rummagene). Names were converted to human gene symbols, whatever the organism studied; row order is not kept.

Column: main.nxml-Table_1-Target
Genes (5): MRC1, MSLN, CD47, ERBB2, CD274
